Paper: PMC5140759 (part 2 of 4)
Gene lists read by software from the paper's tables and supplementary files (Rummagene). Names were converted to human gene symbols, whatever the organism studied; row order is not kept.

Column: NIHMS819001-supplement-supp_dataset4.xlsx-e_EC_48hpi-Unnamed_1
Caption: evaluated the mRNA abundance (by RNA-seq) for genes during HMCV infection. (Supplementary Fig. 3, **Supplementary Data Set 4**)
Genes (659): ABCA6, ABCA8, ABCA9, ABHD12B, ABI3BP, ABTB2, ACOT4, ACOX2, ACTA2, ACVRL1, ADAMTS1, ADAMTS18, ADAMTS6, ADAP2, ADCY4, ADCYAP1R1, ADGRF5, ADIRF, ADM, ADM2, ADRA2C, AKR1C1, AKR1C2, AKR1C3, ALDH1A1, ALDH1A3, ALDH1L2, AMD1, ANGPT2, ANGPTL4, ANKRD1, ANKRD55, ANO1, APLN, APOE, APOL1, APOL3, ARHGAP18, ARHGAP22, ARHGAP24, ARHGDIB, ARHGEF16, ARHGEF35, ARHGEF4, ARHGEF5, ART4, ASB9, ASNS, ASPNAT, ATP1B2, ATP2A3, B3GNT7, B4GALNT1, BAIAP2L1, BCOR, BDNF, BEGAIN, BEX2, BGN, BICDL1, BIK, BLOC1S5, BMP4, BMP8B, BMPR1A, BMX, BRSK2, BST1, BTBD19, C19orf33, C1QL1, C1QL4, C1QTNF6, C1orf54, C5orf46, CACNG8, CADM4, CALB1, CALCB, CALCRL, CALD1, CAMSAP3, CARD16, CASP1, CAV1, CAV2, CAVIN2, CBFA2T3, CBR3, CBS, CCBE1, CCDC85B, CCDC9B, CCL15, CCL2, CCL28, CCL5, CCN2, CCNA1, CD163L1, CD34, CD83, CD93, CDH11, CDH13, CDS1, CEBPA, CELSR3, CFAP54, CFH, CFHR1, CFLAR, CHAC1, CHDH, CHMP4C, CHPF, CHRDL2, CHRM4, CHST8, CKB, CLDN11, CLEC12B, CLEC14A, CLEC1B, CLEC2B, CMBL, CMTM4, CNGA1, CNPY4, COBL, COCH, COL13A1, COL3A1, COL4A1, COL5A2, COL6A2, COL8A1, CORO2A, COXFA4L3, CPA3, CPE, CPEB1, CPXM1, CRABP2, CRB3, CRIM1, CRIP1, CRLF1, CSF2RB, CSPG4, CTH, CTHRC1, CTSK, CTSS, CTXN1, CXCL1, CXCL2, CXCL6, CXCL8, CXCR4, CYTL1, CYYR1, DCBLD2, DCN, DDAH2, DEPP1, DGLUCY, DHRS3, DIRAS1, DKK1, DLK2, DLX3, DLX4, DMRTA2, DNAJB4, DPYSL3, DSG2, DSP, DUSP2, DUSP26, DUSP9, DYRK1B, ECSCR, EDN1, EEF1A2, EEIG1, EFCAB13, EFEMP1, EFHD1, EFNA1, EGR1, ELFN1, ELOVL7, EMB, EMCN, EMILIN2, EMILIN3, ENC1, ENHO, ENO2, ENPP5, EP300, EPCAM, EPHB3, ERBB3, ERG, ERICH5, ESM1, ESYT3, EVA1A, F2R, F2RL2, FABP3, FABP4, FAM110D, FAM124B, FAM162B, FAM167B, FAM169A, FAM241B, FAM43A, FERMT3, FHL2, FILIP1, FILIP1L, FKBP9, FLRT2, FN1, FNDC1, FOS, FOSB, FOXA3, FOXE1, FOXF2, FRMD6, FST, FTH1, FZD4, FZD7, GAL, GALNT13, GARIN5A, GAS6, GASK1B, GBP1, GBP2, GBP4, GDF5, GDF6, GFPT2, GFRA3, GIMAP1, GIMAP2, GIMAP4, GIMAP6, GIMAP7, GIMAP8, GIPR, GJA1, GJA3, GJA4, GJA5, GJB3, GLIPR1, GNG11, GPR27, GPRC5C, GPSM3, GPX1, GRAMD2A, GREM1, GRIP1, GYG2, H2AC18, H2BC12, H4C11, H4C12, HAP1, HCFC1R1, HECW2, HERC5, HES1, HES6, HEY2, HHIP, HLA-F, HMCN1, HOMER2, HOOK1, HOXA7, HOXA9, HOXB9, HRCT1, HSD11B2, HSPA1B, HSPA6, HSPA9, HSPG2, HTR2B, HTR7, HUNK, HYI, ID4, IFI30, IFI44, IFIT5, IFNLR1, IGF2BP1, IGFBP5, IGFBPL1, IGLON5, IGSF9B, IKBIP, IL10RA, IL11, IL1B, IL32, IL33, IL33R, IL6, INA, INHBA, INHBB, INS-IGF2, INSYN1, IRX2, ISLR2, ISM1, ISM2, ITGAV, ITGBL1, ITM2C, ITPRIPL1, KBTBD11, KCNA7, KCNAB1, KCNH2, KCNJ10, KCNJ4, KCNK1, KCNK13, KCTD12, KDR, KIAA0040, KIF1A, KIF20A, KIRREL2, KLC3, KLRG1, KLRG2, KRT7, KRT80, L1CAM, LAMA4, LAMC2, LAMP3, LARGE2, LBH, LDB2, LDLRAD2, LGALS9B, LGI3, LHX2, LIMS1, LIMS3, LINGO1, LIPG, LITAF, LLGL2, LMX1B, LONRF2, LPAR1, LPAR6, LPCAT2, LRRC17, LRRC4B, LRRC61, LRRC70, LRRN1, LRRN2, LSR, LTB, LTBP1, LTBP2, LTK, LXN, LY96, LYPD1, MACROH2A2, MALL, MANEAL, MAP3K9, MAPK8IP2, MARCKS, MAST4, MCM3, MCOLN3, MCTP1, MED1, MEDAG, MEIOC, MFAP3L, MFRP, MFSD2A, MFSD6, MGARP, MGP, MIEF1, MKX, MMP1, MMP10, MMRN1, MMRN2, MORC4, MOV10L1, MPV17L, MPZL2, MRGPRF, MTHFD2, MTUS1, MVP, MYC, MYH14, MYO5B, NALF2, NDRG2, NDRG4, NEO1, NET1, NEXN, NFIB, NKAIN1, NKD2, NMT2, NMUR1, NNMT, NOTUM, NPTX2, NPTXR, NQO1, NR2F2, NREP, NRG1, NRP1, NRP2, NRTN, NSUN5, NTN4, NUAK1, NUDT4, NUP210, OAS1, OAS2, OCRL, OLFM1, OLFM2, OR56B1, OTULINL, PABPC1L2A, PAG1, PALMD, PARP8, PCK2, PCSK6, PDCD1LG2, PDCD4, PDE4B, PDE4DIP, PDE7B, PDGFB, PDGFRL, PGBD5, PHGDH, PHLDA1, PHOSPHO1, PIK3AP1, PIK3IP1, PIR, PKIA, PKIG, PLA2G4C, PLAGL2, PLCXD1, PLEKHG6, PLK1, PLK2, PLPP2, PLSCR4, PMEL, PNMA3, PNMA8A, POSTN, PPP2R2C, PRCP, PRKCZ, PRRT4, PRRX2, PRSS23, PSAT1, PSG4, PTCHD4, PTGIS, PTGS1, PTPN3, PTPRU, PTX3, RAB11FIP4, RAB39B, RAB3A, RAMP1, RAP1GAP, RARB, RASAL1, RBM11, RBP4, RBP7, RBPMS2, RFLNA, RGS4, RGS5, RHEBL1, RHOJ, RIMKLA, RIN2, RIPPLY3, RNASE1, RNASE4, RND3, RNF157, RRAGB, RSPO3, RSPO4, RTN4RL2, RUNX3, SACK1H, SALL3, SAT1, SCARF1, SDE2, SELE, SELL, SELP, SEMA3D, SEMA3G, SEMA4D, SEMA7A, SERP2, SERPINB2, SERPINE1, SH2D3C, SH2D4A, SH3BGRL, SHISA3, SIRPB2, SIX2, SIX3, SLC10A4, SLC16A10, SLC22A15, SLC27A2, SLC30A3, SLC38A3, SLC39A14, SLC39A8, SLC40A1, SLC6A17, SLC6A9, SLC7A1, SLC7A11, SLC7A14, SLC7A5, SLC7A7, SLCO4A1, SMAD6, SMCR8, SORBS2, SOX4, SPINT1, SPINT2, SPOCD1, SPOCK1, SPRED2, SRPX, SRPX2, ST14, STAB1, STAC2, STMN3, STOX1, SULF2, SULT1B1, SULT1E1, SULT4A1, SUMF1, SYT7, TAFA5, TAGLN, TANK, TAOK1, TBX2, TCEAL2, TCF4, TCIM, TEK, TESC, TFAP2A, TFEC, TFPI, TFPI2, TFR2, TGFB2, TGFBI, TGFBR2, THBS1, TIPE1, TLCD4, TLX3, TM4SF1, TM4SF18, TMEM140, TMEM151A, TMEM217, TMEM35A, TMSB4X, TMT1A, TNFRSF1B, TNFSF10, TNFSF18, TNFSF4, TNNT1, TPM1, TPM2, TRA, TRIB3, TRIM5, TSPAN33, TSPAN8, TTC39A, TTC9, TXNDC5, UBA7, UBD, ULBP1, VCAM1, VCAN, VEPH1, VIM, VIPR1, VIT, VLDLR, VWF, WIPF3, WNK2, WNT11, ZFR2, ZMAT3, ZNF521, ZNF853, ZSCAN31

Column: NIHMS819001-supplement-supp_dataset4.xlsx-e_EC_48hpi-Unnamed_5
Caption: evaluated the mRNA abundance (by RNA-seq) for genes during HMCV infection. (Supplementary Fig. 3, **Supplementary Data Set 4**)
Genes (685): ABCA6, ABCA8, ABCA9, ABHD12B, ABI3BP, ABTB2, ACKR3, ACKR4, ACOT4, ACOX2, ACTA2, ACVRL1, ADAMTS1, ADAMTS18, ADAMTS6, ADAMTSL1, ADAP2, ADCY4, ADCYAP1R1, ADGRF5, ADIRF, ADM, ADM2, ADRA2C, AKR1C1, AKR1C2, AKR1C3, ALDH1A1, ALDH1A3, ALDH1L2, AMD1, ANGPT2, ANGPTL4, ANKRD1, ANKRD55, ANO1, APLN, APOE, APOL1, APOL3, ARFGEF3, ARHGAP18, ARHGAP22, ARHGAP24, ARHGDIB, ARHGEF16, ARHGEF35, ARHGEF4, ARHGEF5, ART4, ASB9, ASNS, ASPNAT, ATAD2, ATP1B2, ATP2A3, AURKB, B3GNT7, B4GALNT1, BAIAP2L1, BCOR, BDNF, BEGAIN, BEX2, BGN, BICDL1, BIK, BIRC5, BLOC1S5, BMP4, BMP8B, BMPR1A, BMX, BRSK2, BST1, BTBD19, C19orf33, C1QL1, C1QL4, C1QTNF5, C1QTNF6, C1orf54, C5orf46, CACNG8, CADM4, CALB1, CALCB, CALCRL, CALD1, CAMSAP3, CARD16, CASP1, CAV1, CAV2, CAVIN2, CBFA2T3, CBR3, CBS, CCBE1, CCDC190, CCDC71L, CCDC85B, CCDC9B, CCL2, CCL28, CCN1, CCN2, CCNA1, CD163L1, CD34, CD83, CD93, CDH11, CDH13, CDS1, CEBPA, CELSR3, CFAP54, CFH, CFHR1, CFLAR, CGN, CGNL1, CHAC1, CHD5, CHDH, CHMP4C, CHPF, CHRDL2, CHRM4, CHST8, CKB, CLDN11, CLEC12B, CLEC14A, CLEC1A, CLEC1B, CLEC2B, CMBL, CMTM4, CNGA1, CNPY4, COBL, COCH, COL13A1, COL3A1, COL4A1, COL5A2, COL6A2, COL8A1, CORO2A, COXFA4L3, CPA3, CPA4, CPE, CPEB1, CPXM1, CRABP2, CRB3, CRIM1, CRIP1, CRLF1, CSF2RB, CSPG4, CTH, CTHRC1, CTSK, CTSS, CTXN1, CXCL1, CXCL2, CXCL6, CXCL8, CXCR4, CYTL1, CYYR1, DCBLD2, DCN, DDAH2, DDB2, DEPP1, DGLUCY, DHRS3, DIRAS1, DKK1, DLK2, DLX3, DLX4, DMRTA2, DNAJB4, DPYSL3, DSG2, DSP, DUSP2, DUSP26, DUSP9, DYRK1B, EBF3, ECSCR, EDN1, EEF1A2, EEIG1, EFCAB13, EFEMP1, EFHD1, EFNA1, EGR1, ELFN1, ELOVL7, EMB, EMCN, EMILIN2, EMILIN3, ENC1, ENHO, ENO2, ENPP5, EP300, EPCAM, EPHB3, ERAP2, ERBB3, ERG, ERICH5, ERVMER34-1, ESM1, ESYT3, EVA1A, EXT1, F2R, F2RL2, FABP3, FABP4, FAM110D, FAM124B, FAM162B, FAM167B, FAM169A, FAM241B, FAM43A, FERMT3, FHL2, FILIP1, FILIP1L, FKBP9, FLRT2, FN1, FNDC1, FOS, FOSB, FOXA3, FOXE1, FOXF2, FRMD6, FST, FTH1, FZD4, FZD7, GAL, GALNT15, GARIN5A, GAS6, GASK1B, GBP1, GBP2, GBP3, GBP4, GDF5, GDF6, GFPT2, GFRA3, GGT5, GIMAP1, GIMAP2, GIMAP4, GIMAP6, GIMAP7, GIMAP8, GIPR, GJA1, GJA3, GJA4, GJB3, GLIPR1, GNG11, GPAT3, GPR27, GPRC5C, GPSM3, GPX1, GRAMD2A, GREM1, GRIP1, GYG2, H2BC12, H4C11, HAP1, HCFC1R1, HECW2, HERC5, HES1, HES6, HEY2, HHIP, HLA-F, HMCN1, HOMER2, HOOK1, HOXA7, HOXA9, HOXB9, HR, HRCT1, HSD11B2, HSPA1A, HSPA1B, HSPA6, HSPA9, HSPG2, HTR2B, HTR7, HUNK, HYI, ID4, IFI30, IFI44, IFIT5, IFNLR1, IGF2BP1, IGFBP5, IGFBPL1, IGLON5, IGSF9B, IKBIP, IL10RA, IL11, IL1B, IL32, IL33, IL33R, IL6, INA, INHBA, INHBB, INS-IGF2, INSYN1, IRX2, ISLR2, ISM1, ISM2, ITGAV, ITGBL1, ITM2C, ITPRIPL1, KBTBD11, KCNA7, KCNAB1, KCNH2, KCNJ10, KCNJ4, KCNK1, KCNK13, KCTD12, KDR, KIAA0040, KIF1A, KIF20A, KIRREL2, KLC3, KLRG1, KLRG2, KRT7, KRT80, L1CAM, LAMA4, LAMC2, LAMP3, LARGE2, LBH, LDB2, LDLRAD2, LGALS9, LGI3, LHX2, LIMS1, LIMS3, LINGO1, LIPG, LITAF, LLGL2, LMX1B, LONRF2, LPAR1, LPAR6, LPCAT2, LRRC17, LRRC4B, LRRC61, LRRC70, LRRN1, LRRN2, LSR, LTB, LTBP1, LTBP2, LTK, LXN, LY96, LYPD1, MACROH2A2, MALL, MANEAL, MAP3K9, MAPK8IP2, MARCHF4, MAST4, MCM3, MCOLN3, MCTP1, MED1, MEDAG, MEIOC, MFAP3L, MFSD2A, MFSD6, MGARP, MGP, MIEF1, MKX, MMP1, MMP10, MMRN1, MMRN2, MOV10L1, MPV17L, MPZL2, MRGPRF, MTHFD2, MTUS1, MVP, MYC, MYH14, MYO5B, NALF2, NCR3LG1, NDRG2, NDRG4, NEFH, NEO1, NET1, NEXN, NFIB, NKAIN1, NKD2, NMT2, NMUR1, NNMT, NOTUM, NOX4, NPTX2, NPTXR, NQO1, NR2F2, NREP, NRG1, NRP1, NRP2, NRTN, NSUN5, NTN4, NUAK1, NUDT4, NUP210, OAS1, OAS2, OCRL, OLFM1, OLFM2, OTULINL, P4HA3, PABPC1L2A, PAG1, PALMD, PARP8, PCDH10, PCK2, PCSK6, PDCD1LG2, PDCD4, PDE4B, PDE7B, PDGFB, PDGFRL, PGBD5, PHGDH, PHLDA1, PHOSPHO1, PIK3AP1, PIK3IP1, PIR, PKIA, PKIG, PLA2G4C, PLAGL2, PLCXD1, PLEKHG6, PLK1, PLK2, PLPP2, PLSCR4, PMEL, PNMA3, PNMA8A, POSTN, PPP2R2C, PRCP, PRKCZ, PRRT4, PRRX2, PRSS23, PSAT1, PSG4, PTCHD4, PTGIS, PTGS1, PTP4A3, PTPN3, PTPRU, PTX3, RAB11FIP4, RAB39B, RAB3A, RAMP1, RAP1GAP, RARB, RASAL1, RBM11, RBP4, RBP7, RBPMS2, RGS4, RGS5, RHEBL1, RHOJ, RIMKLA, RIN2, RIPPLY3, RNASE1, RND3, RNF157, ROBO4, RRAGB, RRAGD, RSPO3, RSPO4, RTL10, RTN4RL2, RUNX3, SACK1H, SAT1, SCARF1, SDE2, SELE, SELL, SELP, SEMA3D, SEMA3G, SEMA4D, SEMA7A, SEPTIN3, SERP2, SERPINB2, SERPINE1, SH2D3C, SH2D4A, SH3BGRL, SHISA3, SIRPB2, SIX2, SIX3, SLC10A4, SLC16A10, SLC22A15, SLC27A2, SLC30A3, SLC38A3, SLC39A14, SLC39A8, SLC40A1, SLC6A17, SLC6A9, SLC7A1, SLC7A11, SLC7A14, SLC7A5, SLC7A7, SLCO4A1, SMAD6, SMCR8, SORBS2, SOX4, SPAAR, SPINT1, SPINT2, SPOCD1, SPOCK1, SPRED2, SRPX, SRPX2, ST14, STAB1, STAC2, STMN3, STOX1, SULF1, SULF2, SULT1B1, SULT1E1, SULT4A1, SUMF1, SYT7, TAFA5, TAGLN, TANK, TAOK1, TBX2, TCEAL2, TCF4, TCIM, TEK, TESC, TFAP2A, TFEC, TFPI, TFPI2, TFR2, TGFB2, TGFBI, TGFBR2, THBS1, TIPE1, TLCD4, TLX3, TM4SF1, TM4SF18, TMEM140, TMEM151A, TMEM217, TMEM35A, TMSB4X, TMT1A, TNFRSF1B, TNFSF10, TNFSF18, TNFSF4, TNNT1, TPM1, TPM2, TRIB3, TRIM22, TRIM5, TSPAN33, TSPAN8, TTC39A, TTC9, TXNDC5, UBA7, UBD, ULBP1, VCAM1, VCAN, VEPH1, VIM, VIPR1, VIT, VLDLR, VWF, WIPF3, WNK2, WNT11, ZFR2, ZMAT3, ZNF521, ZNF853, ZSCAN31

Column: NIHMS819001-supplement-supp_dataset4.xlsx-f_EC_96hpi-Unnamed_1
Caption: evaluated the mRNA abundance (by RNA-seq) for genes during HMCV infection. (Supplementary Fig. 3, **Supplementary Data Set 4**)
Genes (863): A2M, ABCA6, ABCA8, ABCA9, ABHD12B, ABI3BP, ABO, ABTB2, ACKR3, ACOT4, ACOX2, ACSL1, ACSL6, ACVR1C, ACVRL1, ADAMTS1, ADAMTS15, ADAMTS17, ADAMTS2, ADAMTS6, ADAMTSL1, ADAMTSL3, ADCY5, ADCYAP1R1, ADIRF, ADM, ADM2, ADRA2B, ADRA2C, AGAP1, AKR1C2, AKR1C3, ALDH1A1, ALDH1L2, ALKAL2, ALPL, AMN, ANG, ANGPT2, ANGPTL4, ANKRD1, ANKRD29, ANKRD55, ANO1, ANO4, ANO9, APBB1IP, APLN, APOC1, APOE, APOL1, APOL2, APOL3, ARAP2, ARAP3, AREG, ARFGEF3, ARHGAP18, ARHGAP24, ARHGDIB, ARHGEF15, ARHGEF16, ARHGEF4, ART4, ASB9, ASNS, ATAD2, ATOH8, ATP1B2, ATP2A3, AURKB, B3GAT1, B3GNT7, B4GALNT1, B4GALNT3, BARHL2, BCL6B, BCOR, BEAN1, BEGAIN, BEX2, BEX5, BGN, BICDL1, BIK, BMP7, BMP8A, BMP8B, BMX, BOC, BRSK2, BTBD19, BTK, BTNL9, C19orf33, C19orf38, C1QL1, C1QL4, C1QTNF4, C1QTNF5, C1orf54, C3orf80, C5orf46, C9orf40, CA8, CACNA1B, CADM4, CALB1, CALB2, CALCB, CALHM2, CARD16, CARD6, CASP1, CASP4, CAV1, CAVIN2, CBFA2T3, CBR3, CCDC190, CCDC85B, CCDC9B, CCL14, CCL2, CCL28, CCN1, CCN2, CD24, CD34, CD83, CD93, CDH11, CDH13, CDH22, CDH3, CDH5, CDK5R2, CDKN1C, CDS1, CEBPA, CFH, CFHR1, CFLAR, CGN, CGREF1, CHAC1, CHD5, CHMP4C, CHPF, CHRDL2, CHRM4, CHRNB4, CHST8, CKB, CLDN11, CLEC12B, CLEC14A, CLEC1A, CLEC2B, CLGN, CLIC3, CNKSR2, CNNM1, CNTNAP1, COBL, COBLL1, COCH, COL12A1, COL3A1, COL4A1, COL5A2, COL6A2, COL8A1, COLGALT2, COXFA4L3, CPA3, CPA4, CPE, CPEB1, CPM, CPNE5, CPXM1, CRABP2, CRB3, CRIM1, CRIP2, CRISPLD2, CRLF1, CRTAC1, CSF2RB, CTH, CTSK, CTSS, CTSV, CTTNBP2, CTXN1, CXCL2, CXCL6, CXCL8, CYP51A1, CYS1, CYTL1, DCN, DDAH2, DDHD1, DEPP1, DERL3, DGLUCY, DHCR24, DHCR7, DIPK1B, DIRAS1, DKK1, DKK2, DLK2, DLX3, DLX4, DLX6, DMRTA2, DOCK8, DOLPP1, DSG2, DSP, DUSP2, DUSP26, EBF3, ECE1, ECSCR, EDN1, EEF1A2, EEF1E1, EEIG1, EFCAB13, EFEMP1, EFHD1, EFNA1, EGLN3, EGR1, ELAVL2, ELFN1, ELOVL2, ELOVL7, EMB, EMCN, EMILIN3, EML4, EML5, EMP1, ENC1, ENHO, ENPP5, ENTPD2, EOMES, EPCAM, EPHB3, EPHX3, ERAP2, ERBB3, ERG, ERO1B, ERVMER34-1, ESM1, ESYT3, EVA1A, EYA4, F2R, F2RL2, FABP4, FAM107A, FAM110D, FAM124B, FAM162B, FAM167B, FAM169A, FAM181B, FAM241B, FAM43A, FBLN1, FBXL16, FERMT3, FGF13, FGFR2, FHIP1A, FIBCD1, FILIP1, FILIP1L, FKBP9, FLRT2, FLT4, FN1, FNDC1, FOS, FOSB, FOXA1, FOXA3, FOXE1, FOXF2, FST, FSTL4, FZD4, FZD7, FZD9, GAL, GALNT15, GARIN5A, GAS1, GASK1B, GATM, GBP1, GBP2, GBP3, GBP4, GCH1, GDF15, GDF6, GFRA3, GGT5, GIMAP1, GIMAP2, GIMAP4, GIMAP6, GIMAP7, GIMAP8, GIPC3, GIPR, GJA3, GJA4, GJA5, GJB2, GJB3, GLIPR1, GLS2, GNAO1, GNG11, GPR27, GPRC5C, GPSM2, GPSM3, GPX1, GPX3, GRAMD2A, GREM1, GRID1, GRID2IP, GRIP1, GRIP2, GSG1L, GSKIP, GYG2, H1-2, H2AC18, H2AC20, H2BC11, H2BC12, H3C1, HAP1, HDIP1, HERC5, HES6, HFE, HHIP, HLA-DPA1, HMGCR, HMGCS1, HOOK1, HOXA10, HOXA7, HOXB9, HOXC9, HOXD1, HRCT1, HS3ST3B1, HSD11B2, HSPA12A, HSPA2, HSPA4L, HSPA6, HSPB8, HSPG2, HTR7, HUNK, HYI, ICAM2, ID1, ID4, IFI16, IFI27, IFI30, IFI44, IFI44L, IFIT1, IFITM1, IFITM3, IFNE, IFNLR1, IGF2BP1, IGFBP5, IGFBPL1, IGLON5, IGSF9B, IKBKE, IL10RA, IL11, IL17RB, IL1A, IL1B, IL33, IL33R, IL6, INA, INHBA, INHBB, INS-IGF2, IRS1, IRS2, IRX2, IRX3, ISM1, ISM2, ITGA10, ITGA9, ITGAV, ITGBL1, ITM2C, KBTBD11, KCNA7, KCNAB1, KCND3, KCNG1, KCNH2, KCNJ10, KCNJ11, KCNK1, KCNK12, KCNK13, KCNMB1, KCNQ4, KCNS3, KCTD6, KDR, KIAA0040, KIF1A, KIF20A, KIF5C, KIRREL2, KLC3, KLF5, KLHL5, KLRG1, KRT7, L1CAM, LAMA4, LAMC2, LAMC3, LAPTM5, LARGE2, LBH, LDB2, LDLRAD2, LEF1, LGALS9, LGI2, LGI3, LHX2, LHX6, LIMS3, LINGO1, LITAF, LLGL2, LMO4, LMX1B, LONRF2, LOXL3, LPAR1, LPAR3, LPAR6, LPL, LRRC17, LRRC61, LRRC70, LRRD1, LRRN1, LRRN2, LSR, LTB, LTBP1, LTBP2, LTK, LXN, LY96, LYL1, LYPD1, LYPD5, LYPD6, MACROH2A2, MAJIN, MAP3K12, MAP3K9, MAPK8IP2, MATN3, MCOLN3, MDM2, MEIOC, MFAP3L, MFSD6, MGARP, MGP, MIEF1, MKX, MMD, MMP1, MMP10, MMP14, MMP2, MMRN1, MMRN2, MOB3B, MOV10L1, MOXD1, MSMO1, MSX2, MT1F, MT2A, MTUS1, MVP, MYC, MYH14, MYO1B, MYO5B, NALF2, NANOS1, NCOR2, NCR3LG1, NDNF, NDRG2, NEFH, NEFM, NELL2, NEO1, NET1, NFIB, NGEF, NGF, NKAIN1, NKD2, NKX6-1, NMT2, NMUR1, NNMT, NOS1, NPNT, NPPC, NPTX2, NPTXR, NQO1, NR5A1, NRIP3, NRK, NRTN, NTN1, NTN4, NTNG1, NUAK1, NUDT4, NXPH4, OARD1, OAS1, OAS2, OCRL, OLFM1, OLFM2, ONECUT2, OTULINL, P4HA3, PABPC1L2A, PAG1, PAK1, PALMD, PAQR5, PARM1, PARP10, PARP8, PCK2, PCSK1, PCSK1N, PCSK6, PDCD1LG2, PDE4B, PDE4DIP, PDE7B, PDE8B, PDGFB, PDGFRL, PDZRN3, PGBD5, PGCKA1, PGM5, PHGDH, PHLDA1, PHLPP1, PHOSPHO1, PHOX2A, PIK3AP1, PIK3CB, PIK3IP1, PIP5K1B, PIR, PLA2G4C, PLAAT4, PLAGL2, PLBD1, PLCE1, PLEKHG6, PLEKHH1, PLIN5, PLK1, PLPP2, PLPP3, PLS1, PLS3, PLSCR4, PLXNB3, PNMA3, PNMA8A, POSTN, POU3F1, PPIL1, PPL, PPM1E, PPP1R1A, PPP2R2C, PPP4R4, PRCP, PRDM6, PRKCB, PRKCZ, PRRT4, PRRX2, PRSS12, PSAT1, PSG4, PSORS1C1, PTCHD4, PTGER3, PTGS1, PTGS2, PTP4A3, PTPN3, PTPN5, PTPRU, PTX3, QPCT, RAB11FIP1, RAB11FIP4, RADX, RAMP1, RAP1GAP, RARB, RARRES2, RASAL1, RASEF, RASGEF1B, RBM11, RBP4, RBP7, RBPMS2, RCAN2, RELB, RET, RETREG1, RFLNA, RGS4, RGS5, RHBDL3, RHEBL1, RHOJ, RHOU, RIMKLA, RIMS3, RIPPLY3, RNASE1, RNASE4, RND2, RNF149, RNF157, ROBO4, RRAGD, RSPO3, RSPO4, RTN4RL2, RTP4, RUNX3, RYBP, RYR1, S100A16, S100P, SACK1H, SAMD9L, SCAND3, SCARF1, SCUBE1, SELL, SELP, SEMA4D, SEMA7A, SERINC5, SERPINB2, SERPINB9, SERPIND1, SERPINE1, SERPING1, SERPINI1, SGCG, SGPP2, SH2D3A, SH2D3C, SH2D4A, SH3BGRL, SH3D19, SHISA3, SHISAL1, SIRPB2, SIX2, SIX3, SLC10A4, SLC16A10, SLC16A6, SLC22A15, SLC27A2, SLC27A6, SLC29A2, SLC30A3, SLC35F1, SLC37A1, SLC38A3, SLC39A14, SLC39A8, SLC4A4, SLC6A11, SLC6A17, SLC6A3, SLC6A9, SLC7A11, SLC7A14, SLC7A5, SLC7A7, SLC9A3, SLPI, SMAD6, SMCO4, SNCG, SNX30, SORBS2, SORCS1, SOWAHA, SOX18, SOX4, SOX9, SPARC, SPINK2, SPINT1, SPINT2, SPOCD1, SPON1, SRGN, SRPK3, SRPX, SRPX2, SSTR2, ST14, STAB1, STAC, STAC2, STOX1, STX3, STXBP1, STXBP6, SULF1, SULT1B1, SULT4A1, SYPL2, SYT13, SYT17, SYT7, TAF4B, TAFA5, TAGLN, TBX2, TCEAL2, TCF15, TCF4, TCIM, TENT5B, TENT5C, TESC, TFAP2C, TFEC, TFPI, TFPI2, TGFB2, TGFBI, TGFBR2, THBS1, TIMP4, TINAGL1, TIPE1, TLCD4, TLX3, TM4SF1, TM4SF18, TMEM108, TMEM140, TMEM151A, TMEM198, TMEM35A, TMEM38A, TMEM92, TMT1A, TNFRSF18, TNFRSF1B, TNFRSF6B, TNFSF10, TNFSF18, TNFSF4, TNNT1, TNS2, TPD52L1, TPM1, TRIM22, TRIM23, TRIM5, TSPAN13, TSPAN33, TSPAN8, TTC39A, TTC9, TXNDC5, UBA7, UBE2O, UBE2QL1, UCP2, UGT8, ULBP1, UNC5A, USHBP1, VCAM1, VCAN, VEPH1, VLDLR, VWF, WIPF3, WNK2, WNT11, WNT7B, XAF1, YBX2, ZAR1, ZCCHC14, ZFR2, ZFY, ZMAT3, ZNF560, ZSCAN31

Column: NIHMS819001-supplement-supp_dataset4.xlsx-f_EC_96hpi-Unnamed_5
Caption: evaluated the mRNA abundance (by RNA-seq) for genes during HMCV infection. (Supplementary Fig. 3, **Supplementary Data Set 4**)
Genes (868): A2M, ABCA6, ABCA8, ABCA9, ABHD12B, ABI3BP, ABO, ABTB2, ACKR3, ACKR4, ACOT4, ACOX2, ACSL1, ACSL6, ACVR1C, ACVRL1, ADAMTS1, ADAMTS15, ADAMTS17, ADAMTS2, ADAMTS6, ADAMTSL1, ADAMTSL3, ADCY5, ADCYAP1R1, ADIRF, ADM, ADM2, ADRA2C, AGAP1, AKR1C2, AKR1C3, ALDH1A1, ALDH1L2, ALKAL2, ALPL, AMN, ANG, ANGPT2, ANGPTL4, ANKRD1, ANKRD29, ANKRD55, ANO1, ANO4, ANO9, APBB1IP, APLN, APOC1, APOE, APOL1, APOL2, APOL3, ARAP2, ARAP3, AREG, ARFGEF3, ARHGAP18, ARHGAP22, ARHGAP24, ARHGDIB, ARHGEF15, ARHGEF16, ARHGEF4, ART4, ASB9, ASNS, ATAD2, ATOH8, ATP1B2, ATP2A3, AURKB, B3GAT1, B3GNT7, B4GALNT1, B4GALNT3, BARHL2, BCL6B, BCOR, BEAN1, BEGAIN, BEX2, BEX5, BGN, BICDL1, BIK, BLOC1S5, BMP7, BMP8A, BMP8B, BMX, BOC, BRSK2, BTBD19, BTK, BTNL9, C19orf33, C19orf38, C1QL1, C1QL4, C1QTNF4, C1QTNF5, C1orf54, C3orf80, C5orf46, C9orf40, CA8, CACNA1B, CADM4, CALB1, CALB2, CALCB, CALHM2, CARD16, CARD6, CASP1, CASP4, CAV1, CAVIN2, CBFA2T3, CBR3, CCDC188, CCDC190, CCDC85B, CCDC9B, CCL2, CCL28, CCN1, CCN2, CD34, CD83, CD93, CDH11, CDH13, CDH22, CDH3, CDH5, CDK5R2, CDKN1C, CDS1, CEBPA, CFAP54, CFH, CFHR1, CFLAR, CGN, CGREF1, CHAC1, CHD5, CHMP4C, CHPF, CHRDL2, CHRM4, CHRNB4, CHST8, CKB, CLDN11, CLEC12B, CLEC14A, CLEC1A, CLEC2B, CLGN, CLIC3, CMTM4, CNKSR2, CNNM1, CNTNAP1, COBL, COBLL1, COCH, COL12A1, COL3A1, COL4A1, COL5A2, COL6A2, COL8A1, COLGALT2, COXFA4L3, CPA3, CPA4, CPE, CPEB1, CPM, CPNE5, CPXM1, CRABP2, CRB3, CRIM1, CRIP2, CRISPLD2, CRLF1, CRTAC1, CSF2RB, CTH, CTSK, CTSS, CTSV, CTTNBP2, CTXN1, CXCL2, CXCL6, CXCL8, CYP51A1, CYS1, CYTL1, DCN, DDAH2, DDHD1, DEPP1, DERL3, DGLUCY, DHCR24, DHCR7, DIPK1B, DIRAS1, DKK1, DKK2, DLK2, DLX3, DLX4, DLX6, DMRTA2, DOCK8, DOLPP1, DSG2, DSP, DUSP2, DUSP26, EBF3, ECE1, ECSCR, EDN1, EEF1A2, EEIG1, EFCAB13, EFEMP1, EFHD1, EFNA1, EGLN3, EGR1, ELAVL2, ELFN1, ELOVL2, ELOVL7, EMB, EMCN, EMILIN3, EML4, EML5, EMP1, ENC1, ENHO, ENPP5, ENTPD2, EOMES, EPCAM, EPHB3, EPHX3, ERAP2, ERBB3, ERG, ERO1B, ERVMER34-1, ESM1, ESYT3, EVA1A, EYA4, F2R, F2RL2, FABP4, FAM107A, FAM110D, FAM124B, FAM162B, FAM167B, FAM169A, FAM181B, FAM241B, FAM43A, FBLN1, FBXL16, FERMT3, FGF13, FGFR2, FHIP1A, FIBCD1, FILIP1, FILIP1L, FKBP9, FLRT2, FLT4, FN1, FNDC1, FOS, FOSB, FOXA1, FOXA3, FOXE1, FOXF2, FST, FSTL4, FZD4, FZD7, FZD9, GAL, GALNT15, GARIN5A, GAS1, GASK1B, GATM, GBP1, GBP2, GBP3, GBP4, GCH1, GDF15, GDF6, GFRA3, GGT5, GIMAP1, GIMAP2, GIMAP4, GIMAP6, GIMAP7, GIMAP8, GIPC3, GIPR, GJA3, GJA4, GJB2, GJB3, GLIPR1, GLS2, GNAO1, GNG11, GPAT3, GPR27, GPRC5C, GPSM2, GPSM3, GPX1, GPX3, GRAMD2A, GREM1, GRID1, GRID2IP, GRIP1, GRIP2, GSG1L, GSKIP, GYG2, H1-2, H2AC20, H2BC11, H2BC12, H2BC12L, H2BC4, HAP1, HDIP1, HERC5, HES6, HFE, HHIP, HLA-DPA1, HMGCR, HMGCS1, HOMER2, HOOK1, HOXA10, HOXA7, HOXA9, HOXB9, HOXC9, HOXD1, HRCT1, HS3ST3B1, HSD11B2, HSPA12A, HSPA2, HSPA4L, HSPA6, HSPB8, HSPG2, HTR7, HUNK, HYI, ICAM2, ID1, ID4, IFI16, IFI27, IFI30, IFI44, IFI44L, IFIT1, IFITM1, IFITM3, IFNE, IFNLR1, IGF2, IGF2BP1, IGFBP5, IGFBPL1, IGLON5, IGSF9B, IL10RA, IL11, IL17RB, IL1A, IL1B, IL33, IL33R, IL6, INA, INHBA, INHBB, INS-IGF2, IRS1, IRS2, IRX2, IRX3, ISM1, ISM2, ITGA10, ITGA9, ITGAV, ITGBL1, ITM2C, KBTBD11, KCNA7, KCNAB1, KCND3, KCNG1, KCNH2, KCNJ10, KCNJ11, KCNK1, KCNK12, KCNK13, KCNMB1, KCNQ4, KCNS3, KCTD6, KDR, KIAA0040, KIF1A, KIF20A, KIF5C, KIRREL2, KLC3, KLF5, KLHL5, KLRG1, KRT7, L1CAM, LAMA4, LAMC2, LAMC3, LAPTM5, LARGE2, LBH, LDB2, LDLRAD2, LEF1, LGALS9, LGI2, LGI3, LHX2, LHX6, LIMS3, LINGO1, LITAF, LLGL2, LMO4, LMX1B, LONRF2, LOXL3, LPAR1, LPAR3, LPAR6, LPL, LRRC17, LRRC61, LRRC70, LRRD1, LRRN1, LRRN2, LSR, LTB, LTBP1, LTBP2, LTK, LXN, LY96, LYL1, LYPD1, LYPD5, LYPD6, MACROH2A2, MAJIN, MAP3K12, MAP3K9, MAPK8IP2, MARCHF4, MATN3, MCOLN3, MDM2, MEIOC, MFAP3L, MFSD6, MGARP, MGP, MIEF1, MKX, MMD, MMP1, MMP10, MMP14, MMP2, MMRN1, MMRN2, MOB3B, MOV10L1, MOXD1, MSMO1, MSX2, MT1F, MT2A, MT3, MTUS1, MVP, MYC, MYH14, MYO1B, MYO5B, NALF2, NANOS1, NCR3LG1, NDNF, NDRG2, NEFH, NEFM, NELL2, NEO1, NET1, NFIB, NGEF, NGF, NKAIN1, NKD2, NKX6-1, NMT2, NMUR1, NNMT, NOS1, NPNT, NPPC, NPTX2, NPTXR, NQO1, NR5A1, NRIP3, NRK, NRTN, NTN1, NTN4, NTNG1, NUAK1, NUDT4, NXPH4, OARD1, OAS1, OAS2, OCRL, OLFM1, OLFM2, ONECUT2, OTULINL, P4HA3, PABPC1L2A, PAG1, PAK1, PALMD, PAQR5, PARM1, PARP10, PARP8, PCK2, PCSK1, PCSK1N, PCSK6, PDCD1LG2, PDE4B, PDE7B, PDE8B, PDGFB, PDGFRL, PDZRN3, PGBD5, PGCKA1, PGM5, PHGDH, PHLDA1, PHLPP1, PHOSPHO1, PHOX2A, PIK3AP1, PIK3CB, PIK3IP1, PIP5K1B, PIR, PLA2G4C, PLAAT4, PLAGL2, PLBD1, PLCE1, PLEKHG6, PLEKHH1, PLIN5, PLK1, PLPP2, PLPP3, PLS1, PLS3, PLSCR4, PLXNB3, PNMA3, PNMA8A, POSTN, POU3F1, PPIL1, PPL, PPM1E, PPP1R1A, PPP2R2C, PPP4R4, PRCP, PRDM6, PRKCB, PRKCZ, PRRT4, PRRX2, PRSS12, PRSS23, PSAT1, PSG4, PSORS1C1, PTCHD4, PTGER3, PTGS1, PTGS2, PTP4A3, PTPN3, PTPN5, PTPRU, PTX3, QPCT, RAB11FIP1, RAB11FIP4, RADX, RAMP1, RAP1GAP, RARB, RARRES2, RASAL1, RASEF, RASGEF1B, RBM11, RBP4, RBP7, RBPMS2, RCAN2, RELB, RET, RETREG1, RGS4, RGS5, RHBDL3, RHEBL1, RHOJ, RHOU, RIMKLA, RIMS3, RIPPLY3, RNASE1, RND2, RNF149, RNF157, ROBO4, RRAGD, RSPO3, RSPO4, RTN4RL2, RTP4, RUNX3, RYBP, RYR1, S100A16, S100P, SACK1H, SAMD9L, SCAND3, SCARF1, SCUBE1, SELL, SELP, SEMA4D, SEMA7A, SEPTIN3, SERINC5, SERPINB2, SERPINB9, SERPIND1, SERPINE1, SERPING1, SERPINI1, SGCG, SGPP2, SH2D3A, SH2D3C, SH2D4A, SH3BGRL, SH3D19, SHISA3, SHISAL1, SIRPB2, SIX2, SIX3, SLC10A4, SLC16A10, SLC16A6, SLC22A15, SLC27A2, SLC27A6, SLC29A2, SLC30A3, SLC35F1, SLC37A1, SLC38A3, SLC39A14, SLC39A8, SLC4A4, SLC6A11, SLC6A17, SLC6A3, SLC6A9, SLC7A11, SLC7A14, SLC7A5, SLC7A7, SLC9A3, SLPI, SMAD6, SMCO4, SNCG, SNX30, SORBS2, SORCS1, SOWAHA, SOX18, SOX4, SOX9, SPAAR, SPARC, SPINK2, SPINT1, SPINT2, SPOCD1, SRGN, SRPK3, SRPX, SRPX2, SSTR2, ST14, STAB1, STAC, STAC2, STMND1, STOX1, STX3, STXBP1, STXBP6, SULF1, SULT1B1, SULT4A1, SYPL2, SYT13, SYT17, SYT7, TAF4B, TAFA5, TAGLN, TBX2, TCEAL2, TCF15, TCF4, TCIM, TENT5B, TENT5C, TESC, TFAP2C, TFEC, TFPI, TFPI2, TGFB2, TGFBI, TGFBR2, THBS1, TIMP4, TINAGL1, TIPE1, TLCD4, TLX3, TM4SF1, TM4SF18, TMEM108, TMEM140, TMEM151A, TMEM198, TMEM35A, TMEM38A, TMEM92, TMT1A, TNFRSF18, TNFRSF1B, TNFRSF6B, TNFSF10, TNFSF18, TNFSF4, TNNT1, TNS2, TPD52L1, TPM1, TRIM22, TRIM23, TRIM5, TSPAN13, TSPAN33, TSPAN8, TTC39A, TTC9, TXNDC5, UBA7, UBE2O, UBE2QL1, UCP2, UGT8, ULBP1, UNC5A, USHBP1, VCAM1, VCAN, VEPH1, VLDLR, VWF, WIPF3, WNK2, WNT11, WNT7B, XAF1, YBX2, ZAR1, ZCCHC14, ZFR2, ZFY, ZMAT3, ZNF560, ZSCAN31
